Paper: PMC5665557
Gene lists read by software from the paper's tables and supplementary files (Rummagene). Names were converted to human gene symbols, whatever the organism studied; row order is not kept.

Column: pone.0187334.s003.xls-2fmRNA-24hr_DE_mRNA_148_HEV_Vs_control
Caption: showed highly significant differential alterations. Differentially expressed mRNAs and lncRNAs have been listed in **S3 Fig**  List of mRNAs and lncRNAs differentially expressed in RNA seq analysis of HEV transfected Huh7 cells.(XLS)  Click here for additional data file
Genes (102): PARP14 SPTA1 GOLGA8K DENND1C DDX60L IFIT2 CLEC2B IFI44L SAMD9 KRT17 IFITM3 PTPRR MUC6 BATF2 IFIT1B ZCCHC12 UNC79 GPR135 TRIM22 DDX60 APOL6 IFIT5 SAXO1 ANO2 CSAG3 HELZ2 ISG15 FGF8 HERC6 ADGRG7 IFITM2 BIRC3 ST20-MTHFS TAP1 REC8 HAP1 GBP1 NOS1 CCL4 MYO7B PLSCR1 PARP9 SP110 ACHE ATP6V0D2 FOXC2 IFIT1 SULT1A4 NCF2 NEURL3 USP18 IFIT3 TAL2 GBP5 DTX3L NUTM2F STAT1 IFIH1 LRTM3 ADGRF4 CCL5 AIRE RSAD2 OASL EIF2AK2 OAS1 KEL UGT2B15 HTR1B LRFN4 MAK SLC11A1 IRF9 UBE2L6 PYGM IFITM1 ACSBG2 TNFRSF9 LAMP3 PLAAT4 TINCR CXCL10 PPEF1 OAS3 EDAR HERC5 PLXNB3 IFNL1 TTC36 PCDH15 BHLHA9 CIMAP1B EGR2 SULT1A3 HS6ST3 KRT1 ANGPT2 OAS2 APOL1 RPS4Y1 RIGI INSC

Column: pone.0187334.s003.xls-2fmRNA-72hr_DE_mRNA_121_HEV_Vs_control
Genes (70): ESRRB TCEAL5 MPPED2 LY6E FOXH1 BSPRY IL7R HLA-C SHISA2 TAS2R19 ARHGAP23 GALR3 C16orf96 UCN2 ATP1A2 FREM1 GLYATL1 KLRG1 HLA-B SERPINA9 CSF3 FKBP6 SPMIP8 TOMM20L TLR7 DDO ZNF135 PTGFR CORT MPPED1 CD2 HTR3A CD274 SIGLEC1 SDCBP2 ATP2B3 BLNK TNXB ERAS TMEM232 NRAP PTPRD INHBC DOK7 TAS2R43 RTP4 H2AC21 ACRBP ETV7 DNAH12 STIMATE-MUSTN1 IGFBP6 WNT2B HAVCR2 SPOCD1 BEX5 SLC6A20 DHX58 IL1RN CXCL9 C16orf54 OR8G1 AQP1 FBXW10B GKN1 DLL1 MYH13 SLC1A2 CYP4F11 SLC22A25

Column: pone.0187334.s003.xls-2fmRNA-Common_DE_mRNAs_in_24_and_72hrs_15_HEV_Vs_control
Genes (13): EPSTI1 LGALS3BP IFI44 GZMA GBP4 CMPK2 XAF1 IFI6 MX1 HLA-F SLC15A3 IFI27 BST2
